Source: Rummagene, which extracts columns of genes from supplementary tables. Genes are given as human symbols even where the study used another organism, and not in the table's order.

Genes (81): TGFBR3, COL3A1, MAPK1, ITGA5, ITGB1, CCN2, F3, ITGB3, EGFR, CXCL8, ACTA2, CSF3, NGF, CDH1, PDGFA, PLG, ELANE, ITGB5, CSF2, PDGFB, COL14A1, TGFB1, PDGFRA, STAT3, MMP9, CD40LG, PDGFD, VEGFB, CTSK, WNT5A, ACTC1, CTSG, COL1A2, COL4A3, TAGLN, MMP1, MMP2, IL1A, TNF, FGF10, RAC1, COL5A1, ITGB6, RHOA, CSK, ITGA1, IL1B, ANGPT1, CTNNB1, PRTN3, TIMP1, SERPINE1, FGF2, IL6ST, PLAU, EGF, FGA, PTGS2, PLAT, PTEN, MAPK3, PDGFC, VEGFD, COL5A3, CCL2, VEGFC, IL6, PLAUR, F13A1, COL4A1, CTSV, IL4, CDC42, TGFB2, CXCL2, CXCL1, MMP7, CCN4, VEGFA, TGFA, FGF7
Column: ijms-22-08659.nxml--Folds_of_Expression_Versus_CONT_2
Caption: the studied genes’ expression. We analyzed the differences between the gNAC and CONT groups (**Table 2**)  Differences in mRNAs expression at each time point obtained from quantitative PCR analysis results. Values are presented as multiples of expression levels in the control group (2ΔΔcT)ACTC1ACTA2ANGPT1COL14A1COL1A2COL3A1COL4A1COL4A3COL5A1COL5A3CCL2CD40LGCDC42CDH1CSF2CSF3CSKCTGFCTNNB1CTSGCTSKCTSVCXCL1CXCL2CXCL8EGFEGFRELANEF13A1F3FGAFGF10FGF2FGF7FIGFIL1AIL1BIL4IL6IL6STITGA1ITGA5ITGB1ITGB3ITGB5ITGB6MAPK1MAPK3MMP1MMP2MMP7MMP9NGFPDGFAPDGFBPDGFCPDGFDPDGFRAPDFGRBPLATPLAUPLAURPLGPRTN3PTENPTGS2RAC1RHOASERPINE1STAT3TAGLNTGFATGFB1TGFB2TGFBR3TIMP1TNFVEGFAVEGFBVEGFCWISP1WNT5A

Paper: PMC8395485
